Paper: PMC4274757
Gene lists read by software from the paper's tables and supplementary files (Rummagene). Names were converted to human gene symbols, whatever the organism studied; row order is not kept.

Column: s13046-014-0065-x.nxml--Gene_ID
Caption: higher fraction of adenomas that recurred compared to non recurring lesions (Figure 1B). Furthermore, TP7**3**  Frequency of promoter hypermethylation in patients with recurrent or non recurrent disease(Total = 31)FHITMLH1ATMTP73BRCA1CHFRIGSF4ESR1DAPK1CDKN2BRASSF1 CpG1RASSF1 CpG2HIC1CDKN2ACASP8CDH13CD44BRCA2RARBAPCTIMP3CDKN1BVHLPTEN
Genes (22): APC, ATM, BRCA1, BRCA2, CADM1, CASP8, CD44, CDH13, CDKN1B, CDKN2A, CDKN2B, CHFR, DAPK1, ESR1, FHIT, HIC1, MLH1, PTEN, RARB, TIMP3, TP73, VHL
